Gene lists read by software from the paper's tables and supplementary files (Rummagene). Names were converted to human gene symbols, whatever the organism studied; row order is not kept.

Genes (10): MMP13, MMP14, MMP2, MMP3, MMP7, MMP8, MMP9, TIMP1, TIMP3, TIMP4
Column: ijms-21-09739.nxml--MMP
Caption: overexpressed, TIMP-3 is underexpressed, and TIMP-2 and TIMP-4 can be either underexpressed or overexpressed (**Table 3**)  Expression of metalloproteinases in different tissuesMMP-1MMP-2MMP-3MMP-7MMP-8MMP-9MMP-13MMP-14TIMP-1TIMP-2TIMP-3TIMP-4

Paper: PMC7767220
